Paper: PMC5576025
Gene lists read by software from the paper's tables and supplementary files (Rummagene). Names were converted to human gene symbols, whatever the organism studied; row order is not kept.

Column: v1.xml-Table_1-Causative_Gene
Genes (6): CYP11A1, CYP21A2, HSD3B2, CYP17A1, POR, CYP11B1
